Paper: PMC5783758
Source: Rummagene, which extracts columns of genes from supplementary tables. Genes are given as human symbols even where the study used another organism, and not in the table's order.

Column: v1.xml-Table_4-Unnamed_5
Genes (7): CXCL1, CXCR4, ICAM2, IDO1, MMP9, NAMPT, TLR4
